Paper: PMC12866443
Source: Rummagene, which extracts columns of genes from supplementary tables. Genes are given as human symbols even where the study used another organism, and not in the table's order.

Column: 40478_2025_2206_MOESM1_ESM.docx-0-H3-5
Genes (29): DSP CCND2 ANXA1 BMP4 DAB2 COL11A1 ANLN CRABP2 CACNA2D3 ABCB1 ARNT2 C1S COL3A1 BMP5 CD9 COL1A1 H3C8 EGR1 CD3G CLU CDH1 APP A2M DUSP1 DDIT4 COL1A2 APC ALCAM CAPN2

Column: 40478_2025_2206_MOESM1_ESM.docx-0-FCGRT
Genes (29): FOS SFRP1 PRKCA JUN PRKAR1B RHOA FZD7 GADD45B GAS1 PRKACB NEFL PKM SFRP2 JAM3 SGK1 LRP1 MAPT GNAS SERPING1 PRC1 NR4A1 ITGB4 FLNB S100B LDHB HES1 LEPR FZD1 PDGFRB

Column: 40478_2025_2206_MOESM1_ESM.docx-0-SIRPA
Genes (29): SOD2 CD44 IFITM2 IFNGR1 TNFRSF11B RPS6 ZBTB16 TSPAN7 HSPB1 FN1 CCND1 SPP1 CTSL JUNB UBB C1R SMAD9 TXNIP TUBB COXFA4L2 LY6E VEGFA NT5E TPM4 SDHA VCAN FOXC1 B2M MAPK10

Column: 40478_2025_2206_MOESM1_ESM.docx-0-NFKBIA
Genes (22): SSX1 TPM1 HLA-C HLA-DRB4 C4B SIX1 HLA-DRB3 RHOB HLA-A ZIC2 HLA-B GPX1 RPL23 ALDOA PEBP1 HSPA1A ID1 MAPK9 RPL7A KRT18 HSP90B1 ULBP2

Column: 40478_2025_2206_MOESM1_ESM.docx-2-Gene
Genes (10): DDIT4 FOXC1 PKM ABCB1 NFKBIA CRABP2 SIX1 PDGFRB RPL7A KRT18

Column: 40478_2025_2206_MOESM1_ESM.docx-3-Gene
Genes (21): ZIC2 TSPAN7 RPS6 LDHB ABCB1 BMP4 LRP1 COXFA4L2 CD9 HSPB1 CRABP2 KRT18 RPL23 SMAD9 RPL7A FZD7 TNFRSF11B GNAS PKM FLNB RHOB

Column: 40478_2025_2206_MOESM1_ESM.docx-4-Gene
Genes (11): CD53 C3 FCER1G HLA-DRA CD14 C1QB CYBB CSF1R CD68 HLA-DPA1 C1QA
